Gene lists read by software from the paper's tables and supplementary files (Rummagene). Names were converted to human gene symbols, whatever the organism studied; row order is not kept.

Genes (567): SPP1 MYL6B ITM2B IFITM3 FBLN2 ALCAM GPRC5B ANXA4 LGALS3 NUMA1 DMGDH KLKB1 PTTG1IP IL18 OR14I1 ORM2 SERPIND1 RBP7 NNMT SOD2 CLIC3 ANKRD45 DESI1 HKDC1 MYL4 GC MACROH2A2 SEC14L4 PUSL1 LAMA3 MRTFA AP2A2 SERPINA5 SERPINA3 TSC22D1 C5orf15 ZNF219 BICC1 ETHE1 DYSF ABCC3 PYGL SERPINA10 SERPINA6 WWTR1 BCAM CA2 MYOF MVP UGDH CLSTN1 OXCT1 PFKM FCGR1A STX11 RHOF SLC25A30 NDRG1 NID2 TMC8 GIMAP5 ENKUR ITGB6 CRACR2B BLVRB PTMA CRYAB COL4A2 LOX SH3BGRL2 LAMA5 ITGAV CARD6 CASP14 ENTPD5 LDHD ZNF512 SEMA6A VAV2 PLTP CYS1 CCN5 PECAM1 HABP2 COMP ITGA2 PPM1H HNF4A CREG1 ACSL1 SAA1 PRG4 STMN1 PLS3 C1QA CPNE8 IGSF3 TENT5A COBLL1 KIFC3 SERPINB7 ADAM22 GNE PFKP ATP2B2 GUCY1A1 CPN1 CXADR RASSF9 APLP2 KRT72 IGFALS CRYZ PGBD5 C2 SLC6A20 GALE AZGP1 TRIM15 ZNF384 APOL3 MTRF1 CTH GP1BA ICAM2 STC1 EZR ATP11A NUCKS1 COL21A1 LMAN2 H1-3 UBE2E3 F3 SERPINA1 CFD C9 ENPP2 CCL18 C4BPB SNX9 DLG3 CD209 GDA PLIN2 LARP1B AGT FOXJ3 WNT7A PDCD4 CYP1B1 SLC7A5 ITIH1 EML2 OCIAD2 ECHDC3 SMUG1 XDH CFH FYB1 TGOLN2 FCHO1 HNMT STOML1 MPC1 C8B DOCK8 RDH10 DAPK1 AMIGO2 WT1 VNN1 F12 ADAMTS1 TGM2 XPNPEP3 TANGO2 STUM CTSA CYSTM1 IMPA2 GFPT2 COL4A1 C8G PHGDH TIA1 DNAI2 ALDH3A2 GPRC5C NLRP2 PVR SELENBP1 CDC25C CFB ORM1 PPP1R3G PON1 SLC39A11 RBP4 SPATS2 CRABP2 RIMKLB F10 RIPK2 PKP2 AMACR ISG15 SERPINF2 PRODH GNG3 PAPLN NEIL2 APOA1 TP53I3 HP CPM C4B CHRD BARD1 GPRC5A RAB9A AKT2 NEU1 PARVB COL18A1 HPX RAPGEF6 DUSP3 APOF ITIH3 CD48 ARID3A CREB1 SLC25A15 C5 F9 MFAP5 HCLS1 METTL9 LYPD3 PZP CKB DMTN SLC43A3 CAPN8 MAZ CDA UNC13D FNBP1 SEMA3B RRAS2 CPN2 TMPRSS4 CLDN1 PTMS HGSNAT SGPP1 PLA2G4A H1-5 MT1G NPL TFPI2 TMT1A HLA-E PROS1 MIGA1 PTPRM XPR1 SOX17 HGD AK4 ACSL5 LZTS1 CCL14 GSTM4 ALS2CL ACOT6 F13B ACE2 ADSS1 CPVL MGMT MEX3A EFEMP1 TCN2 FGA SAA4 CDYL2 KIF27 LEFTY1 GDF15 MFSD8 CDR2L SLC16A3 SAA2 PAQR7 RBPMS CDH2 RRM2B NFIA GLRX ASL STAP2 CSGALNACT1 ZCCHC18 SPARCL1 ARSB UNC79 ISG20 CFAP157 AGTRAP KIAA0513 IFI30 ARG2 APOL2 SLC7A8 NACA MYEF2 B4GALT1 A2M UXS1 EFHD1 UQCRH CERT1 ITIH4 ABRACL AIF1L PAM CBY2 RBBP8NL VWA2 CDH23 CAMKV SLC43A2 QPCT MS4A6A C6 ERO1A GYS1 SPTBN2 MASP2 CD163 ARHGAP29 GPX3 GTF2I ACSM3 GPNMB KRT13 DCDC2 LITAF SCPEP1 RTN4RL2 LAMB1 TMBIM1 SQLE THEMIS2 ZBED1 RHBDD2 PPP1R1B C8A SMARCA4 RBP1 EPS8L2 FLRT3 FLT4 NNT VCAN AOC1 STOM PECR LRATD2 PGRMC1 MYH15 CCDC78 S100A16 MFGE8 ATP7B CEP44 EBP H1-10 CRYL1 SLC43A1 MPP1 ECH1 PPP1R14A SERPING1 ADA CP LYPLA1 UPP1 SEPTIN12 TM4SF1 TAOK3 TMCC3 PRR15 SLC7A7 ENO2 IFI35 AK8 PARD6B GSTM3 CLCN5 SLC3A2 ADAMTS16 ZFHX3 PNP GNS PLP2 ITPK1 APOE APOL1 LAMC1 FBLN1 STRA6 NTN4 GALNT11 FBXO17 RNASET2 PROC PLBD1 C4BPA MEIS1 ZNF479 MMRN1 HMGN5 MGAT4A MTFP1 MGP C1QC NDRG2 KLK6 COL4A4 TEKT4 FERMT2 HM13 UBE2E1 LDHA ACYP1 C1QB ARHGAP1 DPP4 CFHR3 CLMN ICAM1 AGRN CD84 ZBTB10 PDE4D ARSL STX3 FCN2 PLOD1 GLUD1 A4GALT TFPI PSAT1 GGT1 THSD4 VTCN1 BMPER MPC2 KYNU RHPN2 PTER ATP6V0C KSR1 TACSTD2 ADAM8 MAPRE3 SELENOH ANKS3 ITGA5 MPPE1 PHYH SLC7A2 SBSPON PLLP CTSC PTPRJ NCCRP1 PODXL TSKU NWD2 CLIC5 RCOR3 TINAGL1 NPC1 LRG1 WFDC2 EEF1A2 NCEH1 BPGM ASAH1 DERL1 PBX1 FRK APOB TPD52L1 LEPROT MAP3K5 IGLL1 SLC8A1 TGM3 BRD3 CFI CDCP1 COL4A3 ACOT4 APCDD1 A1BG MSI1 MGLL ZNF567 COL17A1 ACAA1 PCSK5 HPSE CDC50A PEDS1 VSIG4 HPR TRIM29 APOD PTK6 APCS PTS CD38 ADGRE2 IGFBP3 PSIP1 NOX1 ASB15 ALDH3B1 THSD7A MAP3K6 ADGRL2 EIF4E3 LGMN KNG1 LBP FAM20A ATP6AP2 TYMP ITGB3 MARCKSL1 NFIB SLC49A4 WARS1 GCHFR MET SSBP3 SUGCT VWA1 SCIN CRP C1S FCN3 CEBPB MMP15 L1TD1 SCD5 ITIH2 SERPINA7 IGFBP7 IRF6 MAP2K6 MTURN
Column: mmc2.xlsx-Table_S4-Unnamed_21

Genes (635): UBE2E3 IRAG1 BACE2 RNF115 ITPK1 SLC1A1 RAB9A PNMA6E SLC5A1 SERPINA5 CAPN5 ACSS1 COL21A1 CLDN3 DNAL1 SERPINB6 DPYSL3 SLC7A2 ACSL1 GALNT3 DESI1 PGAP1 CMTR2 FMNL3 SLC1A5 SLC43A1 CYFIP2 IGSF3 CCNE1 ZNF217 CNTN1 GMDS HNF1B GBP3 PRKAR2B RNF114 MTHFD1L ME3 SGSM3 SPDL1 TGFB1I1 GALNT4 ABCC3 S100A1 PRSS54 CRP LIMA1 SDCBP2 CAPS TBC1D4 RAB27B PLEKHA6 SYNPO MTARC2 CADM1 ICAM1 PLTP RIPK2 CYP26A1 LDHB PPDPF ALDOB CDC50B RBP1 GALNT11 ENG PEDS1 ATP6AP2 CRACR2B UQCRH PRKCA LGALS3BP TAGLN KCTD1 TCN2 GATM FHL1 COL12A1 PFKP MUC13 PALLD ITGA5 NT5DC3 FHL2 TMTC4 TSKU MAT1A ADH1C FBP1 MYLK PGC CLMN KRT73 PAQR7 OLFM4 CERS4 MUC5AC SNX18 CRYZ UXS1 CDYL2 CEACAM6 ATP6AP1 ATP11A KIFC3 CASP14 SLC16A3 MRC2 LARP1B CSRP1 CDR2L CD200 TCEAL4 CEACAM5 B4GALT1 EIF4E3 POF1B PTGS1 ABHD17C GLDC PDGFRA GGCX SLC44A4 OLFML1 EBP ABCD1 ADIRF GALNT7 ITGA1 SORBS1 RAB25 OLFML3 LAMC1 AP1S3 IGFBP1 AKAP12 MATN2 DNAI4 P3H3 GSTA1 GXYLT2 LPIN3 ADAMTS1 DEGS1 PPP1R3G TUBB2A PAPOLA GNG12 EPS8L2 WARS1 XPNPEP3 TFAP2D PSAT1 MET AGMAT C1QTNF5 RTN2 GSDMB UGT1A6 LMO7 VIL1 SPTAN1 LAMB1 IFITM3 SULT1A1 CHPT1 GASK1B PLS1 NQO1 AEBP1 SH2D3A HID1 ACOT4 CKMT2 RAB3B ANG IL4I1 AGR2 TNFSF10 ACTG1 LIF SERPINE2 S100A16 TACSTD2 AGTRAP COL1A1 CYGB STARD10 HOMER1 EMILIN1 PLP2 WDCP DYNLT3 VILL CORO2A CYP51A1 ADA AIF1L CERT1 CEBPB ELOF1 RDH10 MYO1D TPM1 CCNB1 FBLN1 KALRN KRT7 COL4A1 LEFTY1 TPM2 CYP2S1 KPNA2 GFAP ARHGAP26 NFIB CGN ABCA8 SLC12A2 SPINT1 NNMT ANPEP SPATS2 HPGD STAP2 TRAP1 ADSS1 NUP210 SPTBN1 FILIP1L CALD1 KLK11 SOD2 ST3GAL4 CDH11 VIM WFS1 BEND5 PRXL2A IMPDH2 NHERF1 BID FERMT1 STARD5 TMSB4X VANGL1 H1-1 TCEAL3 PECR VWA1 ADH4 DERL1 OMD PLIN2 STX11 BCAM PACSIN3 PAX8 CDC42EP1 CES2 BAIAP2L1 AOC1 PVR NID2 STARD4 RIMKLB ZFP36L1 COL6A3 PCK2 ELK1 HSPA4L PTMS FBLIM1 PHYH CNDP2 FAM241B RRM2B ABLIM1 GGH MYH11 ARHGAP29 SCD5 AGRN PCSK6 L2HGDH REG4 TSPAN15 GALNT10 FCGBP ARG2 CDK6 RNASET2 CYSTM1 ANTXR2 LRRC8E NEU1 FMOD SLC67A1 FBP2 PARD6B CACNA2D1 CRYAB ESCO2 CD22 MMP15 ITGB4 GGT1 AKT3 TSPAN8 CGREF1 S100A6 CDCP1 SH3D19 CYS1 NFIX TESC MAOA SELENOW HSPA12A PAPSS2 SRPX PYCARD NEO1 UBTD1 VTCN1 CEP44 GALNT5 TFF3 WIPF3 MAPRE2 EPB41L5 SLC26A2 PAM ZBED1 MMP2 COL3A1 SERPINB1 FXYD3 SPARC BCKDK SLC25A30 PPP1R3D MUC2 MACROH2A2 CDCA3 TNFAIP2 PACSIN1 TYMP LDLR ARHGAP8 STC1 ASS1 FAM20A KDELR3 CTSS ACTA2 DMBT1 NEXN HACL1 RNASE1 SCNM1 MYL9 HKDC1 MYO7B SLPI BCAS1 CFAP43 LPCAT4 SLC8A1 IGFBP7 TFPI2 PDGFRB UGDH MCCC2 TMT1A CTSE LGALS4 CMTM6 ALDH1A1 PTGIS CRACR2A S100A14 LMAN2 USH1C TMCC3 METTL9 CMBL TRIP13 SLC34A2 PRCP AKR7A3 CLDN11 CPVL NOSTRIN PSD3 KRT8 ZFPM1 GOLIM4 MUC5B EPS8 CCDC57 APOL2 IGF2BP2 OXCT1 SLC4A4 IQGAP2 ST6GALNAC1 GBP5 DPYSL2 GATA4 S100A10 JPT2 TSPAN3 TNXB MARCKSL1 PAPLN ACAD11 SGCE ZBTB10 ATP2A3 EFHD1 CSTA WNT7A DOP1B RBKS PLD1 SYNPO2 ATP6V0C SFT2D2 SEC14L4 AGR3 NOX1 SLC20A2 LBP SCPEP1 BMPER ZFPM2 NAT1 IPO4 CKS2 CCDC134 LAMA1 PBLD CDH17 IGFBP3 LMOD1 TPD52L1 KANK2 COL4A2 LPCAT1 UPP1 PTPRF GYS1 SLC3A2 CDHR2 ESRP1 WWTR1 MGAT4A C10orf71 SORBS2 HLA-DMB EPS8L3 NUP50 SH3BGRL GAS2L2 THSD7A MYEF2 MICALL2 SLC36A1 OCIAD2 TFPI ZNF534 APOBR PRF1 CORO2B SUGCT S100P SEL1L3 ANXA4 SLC7A5 PPL SYTL4 ITGA9 PCDHGA11 NEDD9 A4GALT ADGRG6 SPINK1 CRMP1 SCN3A ARX PLLP FABP1 GCHFR CD59 ABHD11 GLRX ANXA13 CTH NCCRP1 ITGB6 LASP1 RFTN1 CSE1L SLC2A1 CPM ECM2 LMCD1 GPNMB ANXA3 CTIF GALNT6 CHL1 KCTD12 CALHM6 PNP ANXA2 ITLN1 HSD17B2 LYPLAL1 LYZ AGTPBP1 RPP25 ALDH18A1 CDK2 GIPC2 MGAT3 TGM2 PIGR NGEF FKBP7 ARR3 BGN SMIM22 ACSL5 CXADR SLC25A15 SULT1B1 CBY2 KRT85 ANTXR1 SH3BGRL2 PYGL PARPBP LGALS9 PDCD4 MARCKS TP53I3 PLCXD3 XDH COL16A1 TEKT4 PPP1R1B DHCR24 COL4A3 AGFG2 EFNB1 THY1 OLFML2A P3H4 HEPH C1orf116 CPXM1 ACY3 FMO1 MAOB CD82 LRP1 LRATD2 SPP1 CANT1 PROSER2 TFF2 LAMB2 NEU3 ECHDC3 RTKN ALDH3A2 EFNB2 SELENBP1 HMGN5 COL1A2 SACK1E SBSPON TOR4A GPC6 KRT18 CTSC HM13 OGN CLSTN1 MOCS1 EEF1A2 LAMA5 FBXO6 PRODH AKR1B10 MGARP GRAMD1A NUAK2 NLRP2 UBL3 ADRA2A THEMIS2 COL4A4 CALHM5 DCDC2 PLOD1 ANXA6 PARVB ANK2 HPGDS CYB561 NDRG2 CALB2 CDC42EP5 TMEM97 ARID3A PGAP4 RTN4RL2 EEF1AKMT4 NDRG1 PRKACB FLRT3 CLEC3B LYPD3 CD55 SERPINB5 COL18A1 RMI1 DPT MTFP1 CDKN2A TSPAN1 GSTM1
Column: mmc2.xlsx-Table_S4-Unnamed_26

Genes (484): MPV17L2 ACSS3 NGEF GSTA3 PLSCR1 XPO5 BBS1 IFT80 ATAD2 APOBEC3F KBTBD11 HDHD2 MELTF IFT172 FBXO21 CMTM4 MUC5B NME7 MAP2K5 AFM HIGD2A HPX MAST2 CHL1 EFHC1 CRMP1 ODF2 PCDH8 RIMBP2 PWWP3A PGP TMEM67 ZMYND10 ZNF185 VWA5A TCHP FDXR CENPV IFT81 STING1 DYNC2LI1 PLLP ITGA6 MCM2 TTR B2M DDX39A CTSB ANXA1 UBE2L6 TOP2A MCM5 ODAD1 CRABP2 OAS3 PTBP2 SCLY ADAP1 IFT27 SPC25 ITGA3 SPACA9 TMEM231 CIP2A RPS27L TPPP CDH5 ADH4 INPP4B AK1 HERPUD1 MCF2L L1TD1 KIF2C S100A6 MYLK3 FMN1 IQCE DNAJC12 TMCO1 NASP NEK6 MCM7 DDAH1 STAT1 INPP5E SERPIND1 CIBAR1 BRPF3 PLCD1 DPY19L4 DDB2 RASAL1 FAR1 ERICH3 DOCK5 CCDC40 GC IFIT1 MYO5C CTPS1 TRIP13 ASF1B TK1 SERPINA7 PTPN3 TP53 CD48 IFI44 MCM4 PLCB1 SORL1 CDC50B NPTX2 CCNB1 BBS2 CNTRL FMOD ALPP PPIL6 NPHP4 BBS9 COXFA4L2 CDH2 TNXB HLA-F DNAAF3 ODAD3 UBXN10 RACGAP1 CDK1 SMPD2 MAST4 DERL1 C3 WDR54 C2CD3 ASNS SLC12A2 ITGB4 AGT TSLIG3C KRT73 DRC1 MUC16 PPL CILK1 CGAS B9D1 OAS2 KIF1A KHDRBS3 CEP95 POC5 STK33 IFT70A EPM2A TMC4 PLIN2 PDZD2 STX2 PCM1 RFC4 SYNE1 INTU RSPH1 LRP2 ROPN1L WDR19 AMIGO2 ODAD4 TMTC4 CRACDL MAP1A THSD4 MCM3 WNT7B SH3YL1 TMEM65 NAT2 IFT140 GBP1 TTC21B IFT54 WNT5A CCDC170 HLA-A CLIC6 MLF1 CCDC71L SPDL1 TRMT10C IFT52 GNG12 CD55 CEP83 RAB36 CROCC DUSP16 C1orf87 COLEC11 MPI S100A10 ADCY6 SKI IFT74 CROCC2 CBY1 TAP2 DNAI4 SYNE2 TMEM94 PCNA NCAPG PTPRU TMX4 EPB41L2 ABCC5 CORO2A IFT22 CKAP2 HLA-B GGH TCTN1 EPDR1 UBE2S HDDC3 SPAG1 CADM1 DNAL4 XAF1 PDE4D WBP2 PAEP KPNA2 SYTL1 TFAP2D ODAD2 CHKB ITPK1 AP1M2 P4HTM FBXL8 IFT122 HMCN1 B9D2 SLC27A2 LYRM7 ENOSF1 IFT38 CHAC2 CPQ PHGDH KRT80 COBL PGPEP1 SSBP2 SDHAF2 STK36 NME5 TCTN2 POC1B CC2D2A TAPBP MUC4 SMIM22 PASK KIF13B PGAP4 HFE CAV2 DYNC2H1 DNMT3A LMNB2 CEP135 ABCC2 TAP1 DYNLT2B SPON1 DHPS RFC2 RBKS IFT43 CHRAC1 COX20 IFT20 PLCD3 SELL PALS2 FAM76B IFIT3 SPA17 SMYD2 EZR RAD9A GCDH SPINT2 SERPINB8 DKK3 CPXM1 SERPINC1 TF MX1 AURKB BTN3A1 ALDH3B1 GSR LENG9 KIF22 A1BG NPHP1 CDKN2A OSBPL3 GBP4 ADAM10 PTPRK CAPS KYAT1 KIFC1 NCAPH BCL2L11 LRRC45 CFAP300 RBP4 FZD3 LIMD2 SMC4 LRRC46 PGR NDC80 ALDH18A1 RSPH4A MKS1 UBXN11 MSH6 CLEC3B BDH2 SERPINA4 DYNC2I2 SEC14L2 HAT1 AGR2 EMC9 STMN1 MDC1 MCM6 NCAPD2 CFAP45 SLC25A6 LILRB4 AGR3 PPCS F12 ANXA8 ARHGAP4 KIF4A BAK1 RIN1 DHCR24 WDHD1 BBS7 TPX2 IFI27 TTC9 SLC27A6 APOH KNG1 TTLL12 TTC38 SAXO6 SERPINA5 SPC24 PHYHD1 COL14A1 PARP1 SDK1 EPS8 ERLIN2 NHERF1 ATP8B1 CLDN10 NEIL2 SLC35E1 MX2 NME9 ANXA2 IFT56 RFX2 RIGI FAS DNAAF4 UBE2C TOM1L1 EFHC2 SORBS2 SCRN2 DPP7 TBC1D4 PRXL2B MTA3 DNAAF2 CEP70 INPP5F TRPV1 ARHGAP18 AHSG CDS1 RPGRIP1L RRAD FAH SMC2 ALDH2 BTD SLC15A1 IFT88 OSCP1 PANX1 AZGP1 ELMO3 SCUBE2 NUSAP1 SPATA18 SULT2B1 CFAP410 ABCD1 EIF2AK2 SLC44A4 IFT57 DNAL1 PIBF1 TTC8 CCDC8 TPGS1 PPP2R2A DYNC2I1 KIF23 TPPP3 TMEM179B WDR35 NT5C CMPK2 F11 IDNK HLA-C CAPN2 LGALS3 KNL1 ARMC3 EVPL CLEC11A AFAP1L2 CA9 UBN1 IL6ST ANKRD62 GFM1 CPT1C TGFB2 DDX21 BBS5 ILRUN SCML2 PRC1 HDGFL3 ALB SERPINA6 CHD9NB DARS2 ISG15 GCHFR GAMT SSBP1 CA13 SLC25A5 FEN1 GFOD2 CKS1B DNALI1 PLBD1 CRYL1 CAPG PARD3B MAPRE3 IDH2
Column: mmc2.xlsx-Table_S4-Unnamed_31

Genes (304): TUBB2A TSPAN1 TOMM34 MYO1B CEBPD ANKRD22 HOMER2 MAP9 EFHD2 DDX60 CEACAM5 MKS1 DYNC2I2 PIBF1 HEBP1 COXFA4L3 TNFAIP2 IFT22 MTHFD1L SULT1B1 SMYD2 SPTAN1 PAG1 STARD10 IFT74 B3GNT3 RFX3 HRC PTGS1 ARR3 PFKFB2 B4GALT4 TNIK UAP1 IFT52 WDR54 SLC35A1 CMTM7 NLN SLC30A1 EPS8L3 UNC13D CLCA1 GMDS ZNF185 SIDT2 POC5 NQO1 CNTRL DYNLT2B OSBPL7 MANSC1 MAGI1 NT5DC3 LBR DNAAF2 CTSB TPD52L1 HMGA1 VANGL1 MAPRE2 MUC5AC IFT20 SPON1 DOP1B GBA2 IPO4 PODXL FBP1 CFAP298 SLC25A20 IFT172 PLCB3 CETN2 OAS2 TPPP3 GNB1 NEIL2 MYEF2 CFAP36 CMTR2 PDGFRB KHDRBS3 CELSR1 FCGBP CEP135 RNASE4 PARPBP SLFN5 PIGR PTPRK TARBP2 RAB27A PPCS DYNC2LI1 HTATIP2 MEIS1 TMEM231 ABCC4 FBXW9 PCYOX1L PPL TRAPPC14 OSCP1 WDR35 FPGS GSDMB CEP41 ZEB2 PAPSS2 TMOD1 RAP1A RAB3B S100P IFT57 BAIAP2L1 RAP1GAP2 DPCD RUVBL1 ARHGEF10L PCM1 RNASEL IFT70A SPATA18 MLF1 HSD11B2 GIPC2 SAXO6 KLK6 DPP7 MTTP SGPL1 KLC4 CROCC HSBP1 RTKN PLBD1 ASPM CMPK1 AKR7A3 ATP2A3 PAX8 TMTC4 VILL PDE5A ASRGL1 NME7 MPC2 TCP11L1 SHMT2 MTAP SPTBN1 PTK6 RIPK3 RAB27B SORCS2 ANKZF1 SI ZFPM1 BICD1 MAOA SRC CYB5A IFT122 AHNAK2 KRT17 KRT80 LGALS3BP WDR19 HSD17B11 MUC16 IFT81 DNALI1 B2M SRGAP3 KIDINS220 SDCBP2 MYH4 ACO1 CRIP2 SORL1 GNA11 ZNF106 BPIFB1 IQGAP2 FBP2 CETN3 SACK1E ADD3 SLC9A1 RIMBP2 RACGAP1 LIMA1 ST6GALNAC1 TFF2 TMEM163 IFT54 PTGR2 CEP95 ADD1 RUVBL2 AKR1C3 RPP25L ACAT2 MYO1A SCIN DYNC2H1 CAPN5 STK39 LZTFL1 DMBT1 LPCAT3 CLTB CADM1 RAB8B ANXA1 AHCYL2 MYO18A SMPD2 LYZ DHRS3 CAP1 SAR1B CEACAM1 TAOK3 CANT1 MICAL1 ALDH2 VIL1 PRSS8 MCU CCNYL1 EFCAB14 PBLD ETFDH CAPN9 VSIG2 CAPS CES2 ENTPD5 ACOT11 P4HTM HAAO GOLM1 HPGD CHP1 ENO2 HSD17B2 LSS ARRB1 SYTL4 CLIC5 LAMA4 SLC27A4 FBXO21 ARMC3 PHACTR2 CIBAR1 DNAAF5 IFT38 IQCB1 SULT1C2 CYSTM1 AKR1B10 GOLIM4 PSMG1 RETSAT MGAT4B ASL IFT56 ACSL5 PPP1R12C CFAP20 FLNB IFT140 HECTD3 ACAP2 THSD4 SLC39A14 WDR43 TTC21B IL1RN IFT88 SLC27A6 AGMAT PDZRN4 S100A1 ODF2 TFF3 BCAS1 PPOX NME5 CEACAM6 EPS8 CST3 SGSM3 SPTBN2 NAPA ACYP1 TMEM67 F5 PLEKHJ1 C11orf96 CMBL
Column: mmc2.xlsx-Table_S4-Unnamed_41

Genes (80): PAEP ARR3 CMTR2 WDR19 TMTC4 HSPH1 IFT122 IFT57 SRC ASRGL1 IFT38 RAB36 TMEM231 CADM1 NT5DC3 OGN PRTFDC1 CAPN9 VSIG2 MUC16 IFT140 AHNAK2 CETN2 FCGBP PRKACB DNAAF5 PCM1 DNALI1 CMBL IFT56 SPTBN2 ZNF185 ALDH2 SMPD2 MUC5AC DPCD GALK1 MICALL1 PITPNM1 EPS8L3 AKR1B10 IFT54 MTHFD1L KRT12 CMTM7 ADD1 KRT17 SAR1A IFT74 MPZL1 CAPS TPPP3 PLCB3 WDR35 DYNC2H1 RFX3 THSD4 SORL1 SGPL1 KLK6 WDR54 PPL CLIC5 MAOA DNAAF2 LZTFL1 KRT80 PPOX RRAD PARPBP ANXA1 GSDMB CFAP298 ACO1 P4HTM RUVBL2 OSCP1 FBXW9 ARRB1 RUVBL1
Column: mmc2.xlsx-Table_S4-Unnamed_51

Genes (375): ZCRB1 SYNPO2 EPS8L1 AFAP1L1 YAP1 HELZ2 LTBP1 RBMS3 ADD1 CILP2 TYRO3 PEBP1 GPC3 PDSS1 ELMO2 COL1A2 SEPTIN7 NR2F2 CD34 CD22 CNRIP1 CHD7 TNS2 BAZ2A RUBCNL CNPY4 ADH5 APBB2 ADNP2 ARHGEF25 HERC1 GNB1 ITPR3 GSTM5 GSTM2 SEPTIN11 PRDX4 CSAD TFE3 SLC2A6 PEX11B SH2B1 SHISA4 MAP3K20 SOD1 RGN DAG1 ALAD FAM89B SMPD2 FGFR1OP2 TLN2 UIMC1 P4HTM ENC1 GNAQ ZNF362 COL16A1 AGO3 NIPSNAP3B TSSC4 TMEM230 NEGR1 PDGFRL CLIC2 OGN CPE TSPAN4 PLCL1 MAPK13 DENND2D POMGNT2 RAB39B MTCL1 NOTCH2 SEPTIN5 SH3RF3 SLC25A44 ANKZF1 SVIL ADD3 OSBPL3 NHERF1 FBLN5 FMOD PPM1J LARP6 PPP1R12B NDRG2 CDC42EP3 NEB SFRP1 CCDC102A LPP SSPN SACS PGM1 MATN2 CALCOCO1 MTTP NFIX MORF4L2 FRZB TRIOBP ACO1 NMT2 TRMT5 NAP1L5 PPFIBP1 KIAA1549 SNTB2 CIZ1 RASA4 AKAP12 FOXK2 FKBP7 ABI3BP DCHS1 PTK7 STON1 TADA3 HSPB6 TNS1 ZBTB4 TCIRG1 ALMS1 USF1 TSC22D3 FLRT2 CADM4 KCTD21 SSC5D ABCA8 C1QTNF7 HMGA1 HEBP1 RAB23 ENGASE ITSN1 TBC1D13 NHEJ1 EPHB2 LMCD1 MBLAC1 RSU1 PCYOX1 SLC25A25 SMOC2 GNG2 SORBS3 MSRB3 KIAA1143 EGFLAM CTNNAL1 CDC42EP2 PPP3R1 FYCO1 AHCYL2 ASAP3 LTBP4 CTIF FXYD1 TNS3 LRIG2 JAM2 KREMEN2 ANKRD13A COL28A1 ANK2 PCYOX1L FUT4 FBXO3 CD302 HYCC1 TTPAL KCTD2 SEPTIN2 CBX1 UNC93B1 MBNL2 KRT23 PHLDB1 WTIP ASPM KIAA1191 EPB41L3 ITGB8 MAL2 RPS6KC1 CPXM2 SGCE CPQ MRAS AOX1 CORO2B TTC33 IGDCC4 LZIC JMY MPZL1 SPARCL1 GARNL3 OPTN EPPK1 EPCAM CASTOR2 ABCC10 VAV3 CASZ1 NAXD MTR PDGFRB SPTBN1 RDX MINPP1 GNAZ FBXO30 FOXRED1 B4GAT1 JAM3 DPYSL4 PBX3 SPRR2F VIM DPP3 ABL1 HSPA12B KANK2 KRT18 FERMT2 ESRP1 ZEB2 OMD ANXA6 CTSB CSDC2 ECEL1 AP1M2 LARP4 PALM TCEAL4 GLO1 CCN5 DCK CAVIN2 EHD2 DMD SRC CAV1 RAB8B IGFBP6 TBC1D8 CAMK1 DROSHA PARVA HAAO ENPP6 CMBL NFKBIE ANKRD40 MCC RAB33B HSPA12A RCN1 RBSN CLIP2 B3GLCT BTD LRRC1 FHL1 PPA1 GLT8D2 PTMS JCAD SLC39A11 CSRP1 CAVIN1 VAT1 DDAH2 IGFBP5 CLDN11 LMAN2L NCAM1 RBM47 MINK1 H1-5 FMNL3 PRMT2 EVA1B LRP1 MAMDC2 ESD COL6A1 SPINT1 SGCB KBTBD4 COL6A2 ADH1C MYL6B ANKRD36C KRT80 TARBP2 SGPL1 PHEX AKT3 FGFR2 DPT ELK1 MFSD6 TCEAL1 RFTN1 SHMT2 GATM KMO KRT8 SPTAN1 PYROXD2 SNX18 AKAP11 TES SLC67A1 ARHGAP6 OLFML3 DSTN ADH4 RECK HYI HPDL OLFML1 WFS1 APBA1 SHROOM4 CDH1 CRTC3 TOPORS CDON GPC1 PHF6 SERPINC1 UBQLN2 GNG7 BMPR1A SEMA3F GAB1 SCEL SESTD1 PLCG1 SCN3A FER SNX21 MAPRE2 PRKACB EPN1 PTEN ARX BAG2 SDC3 GTPBP2 SGCD PRKACA MAGI3 LANCL1 LIMS1 TRIM13 FOXO1 POFUT2 CCDC50 MINDY2 DDX60L FHOD1 APCS LCOR CACNA2D1 MEF2D ZSCAN18
Column: mmc2.xlsx-Table_S4-Unnamed_56

Genes (677): ORM2 PRKCA CLDN11 S100A1 NFIA VEGFA ESRP1 THSD4 PDGFRA PVR CCNE1 SSBP3 SERPINB1 ST6GALNAC1 CD36 HLA-DQA2 CA9 MCM3 LUM VWA2 ACAD11 AFMID VIL1 HSD17B11 FMO1 LOX MCM5 ABCC2 SLC7A8 HLA-DQB1 ITIH3 COMP RBM38 GLB1 COL1A1 MCM7 LAMA5 FETUB MYH11 RDH10 HMGA1 CEACAM5 PTGDS FCN3 PLOD1 PEDS1 STRA6 H1-1 CADM1 SDC1 ARRB1 ENTPD3 SNX9 MCM6 SGPP1 SERPING1 TOP2A APOL2 DPYSL3 LEFTY1 ENPEP PLBD1 COLEC11 ALDOB OAT TMEM163 SNED1 KRT7 LPIN3 CXADR JCHAIN CPXM2 RNASE1 CIB1 DYSF PTGIS PHYH PLS3 ADAMTS16 SMPDL3A SERPINB3 OXCT1 ITGB3 TRPM4 LGALS4 CFI PZP PTK6 RBP1 MYO18A MAOB DKK3 TAPBP ME1 LMOD1 KANK2 PTGS1 SPA17 ARX MGARP GSTA1 TP53 ATP1B1 FBP1 TCN2 PROM1 ARG2 PLD1 KNG1 SMOC1 HMGN2 CTH PARP1 ADAMTS1 SPP1 ACOT4 CSGALNACT1 CFB AKR1C2 CYGB SERPINA1 ACSM3 CDK6 CXCR4 ANXA8 MRTFA PSIP1 DMBT1 VWA1 GDF15 S100A10 CXCL5 ISG15 CTBS CORO2B ETHE1 VNN1 GNS GPLD1 CFH SLC43A1 COL4A2 APOA2 PRKG1 ACOT11 STOM NPL SPTBN2 FUT3 AOC3 HGSNAT SPON1 HNF1B GAL3ST2 IRAG1 KPNA2 SLC1A3 SLC3A2 KRT8 ATP11A STARD4 ENOSF1 BCAM TUB PLCXD3 TRIM16 ITPK1 AZGP1 MUC4 CP EBP PGC SERPIND1 ASL COL4A3 ZBED1 ITGAE PBX1 IGFBP7 GCNT3 STX3 CRYM IFIT1 FEN1 AMACR ATP6AP1 NUDT4 TF MYO1E ITGA9 TGM2 GDA ACSL5 CDA C1GALT1 OAS2 THBS1 APOD ST3GAL4 HNMT GALNT14 SPINK1 LBP ENG CDH2 COL16A1 GCNT1 PAFAH2 WIPF3 FUCA2 LIMA1 DPP4 AGMAT GSDMB LDHD CHDH SERPINA7 ITGA1 AMOT PAX8 FUCA1 F7 SERPINC1 ACP3 B3GNT7 OLFM4 F9 SPINK5 AIF1L LLGL2 PDGFRB MUC6 MAN1A1 ELK1 ITIH4 LAMB3 MYL4 OSBPL7 MAP2K6 FBP2 C8G TPM2 PTX3 VIT IDO1 PCSK9 SAA4 TFPI2 BTD MGAT3 F12 SLC26A2 GAMT GAP43 AOC1 RBPMS B4GALT1 VCAN LYPD3 CPM BANF1 PDCD4 MAOA COL15A1 AMIGO2 MB PODXL AK8 CANT1 LGALS3 IMPA2 HBG2 SERPINE2 ANG LCN2 XDH MGAT4A ITGAD ASS1 RAB27A SERPINA5 ASRGL1 SH3D19 DHRS7 VILL SCD5 BAIAP2L1 CA4 ACAA1 ACLY XPNPEP3 PECR ADAM9 COL14A1 WT1 CPS1 ACTG2 MPC2 HLA-B ECH1 PAPSS2 ADH1C SLC39A14 DOCK5 MYEF2 TMBIM1 ADAMTS5 TESC QSOX1 ANPEP SLPI SOD2 DDAH1 CDKN2A CPA3 SERPINA3 GSTM1 ZFHX3 TFF3 COL4A1 ICAM1 LIF ENTPD5 HP CD34 AGR2 SSBP1 PLTP SYTL4 APOL1 B4GALT4 TYMP GFPT1 TNXB CSTA GALNT10 F3 TEKT4 BCAT1 EPS8 ECT2 TSKU ANTXR1 ITGA2 CRYGD FOXL2 IL18 MGAT5 MYO7B PIGR ATP6V0A1 FERMT1 BMPER ALDH18A1 EDIL3 GDPD3 MMP2 NOSTRIN ITGA5 HEPH SCPEP1 FBLIM1 NNMT GALE CD55 VTCN1 MFGE8 SPINT2 RIMKLB ALB MCM4 USH1C PSAT1 LMAN2 SYNPO2 MMP15 SFTPD IRAK3 MCU XPR1 TFF2 AKR1B10 TIMP2 MMP7 CLEC3B FBLN5 BPGM ADA SERPINB5 MEIS1 UGT8 ACTA2 VAV2 TGFB1I1 AQP1 PDE8A TPM1 GBP5 GALNT7 FA2H TAP2 FABP1 LRG1 HAAO SULT1B1 BACE2 B3GNT3 CACNA2D1 SLC16A3 PACSIN3 SAA1 CHST6 CEACAM1 FCN2 RAB9A NOX1 RECK MET UPP1 CHRD AFM FHL2 PLIN2 SERPINF1 CTSS ALDH1A1 ALCAM FOLR1 HPGDS SLC7A2 EPDR1 IL1RN MGLL NQO1 CLIC5 PAPLN NPC1 LYZ CPQ TAP1 TBXAS1 NEU1 PPP1R12B CRABP2 NT5E IFI27 SLC20A2 TMPRSS2 SERPINA6 ADAM8 MUC13 MTARC2 LAMA1 MSLN LAMA3 GGT1 GPD1 PCSK6 GC NCEH1 GP1BA BICC1 GPX3 PLS1 SOD3 NDRG1 ATP7B HGD SMIM22 ITGB6 SRC TCN1 SLC5A1 MPC1 C3 GBP1 SFRP4 CMA1 S100A14 ABCC3 MYLK GPRC5A C4BPA UST ECHDC3 SLC44A4 SULT1C2 TK1 MAPRE2 DHCR24 GALNT5 CDH17 SERPINA4 RBP4 PBLD CHIT1 LTBP4 THBS2 AGTRAP RNASE4 MCM2 CALD1 CES1 SLC7A5 MMP1 PFKFB2 CDC42EP5 C7 ATP6V0C PGLYRP2 SCARB1 HLA-DRA NDNF FMOD SFRP1 CDH11 C4A DAGLB NRP1 SULT1C4 TFPI MX1 STK39 GALNT12 HACL1 SI ITGA6 ERO1A COL12A1 HPGD GATM ITGB8 UGDH MYH14 ATP2A3 ALDH2 UXS1 CEMIP2 PRODH BPNT2 SFN POF1B SYNPO NID2 CTSE PAEP PTPRM CEACAM6 LAMB1 NRCAM CDHR2 SAA2 SLC8A1 MUC1 GGT5 RAB3B HPX SLC12A2 CRYL1 PPP1R1B AIFM1 CLDN3 UGT2A3 NCCRP1 EMILIN1 GPX2 PPL TMOD1 ECM2 SLC1A1 AKR1C3 ALDH3A1 OAS3 HMGA2 STAT1 S100P WARS1 CRYAB COL1A2 MPP7 SPON2 PNP GNE IL4I1 PTPRJ TPK1 CD209 ACSL1 CST3 NEBL STC1 PHGDH RFFL HIP1R CFD LAMA2 SPARC AEBP1 CKMT1A ACE2 CMBL HSD17B2 MYO1D CES2 UNC13D ASAH1 RBP7 DHPS TNFRSF11B GALNT4 GSR ECHDC2 RAB25 SOX17 AGT LYPLA1 PRCP TPPP3 FREM2 UGT1A6 ANXA8L1 NDRG4 COL18A1 COL4A4 SLC25A15 NAT2 ORM1 CDH6 ALDH3A2 DEGS1 ATP6AP2 TRIM15 FUT6 FUT4 IQGAP2 HM13 MFAP4 TACSTD2 CDK1 CCDC32 HOPX MME EFNB2 CYP2S1 ASNS TMPRSS4 ADSS1 MUC2 GSTM3 SCIN PTAFR KRT85 CERT1 KRT5 PFKM CYP11A1 CAV2 LYVE1 F5 TSPAN8 RIPK2 GALNT3 PLA2G4A CHRAC1 CA2 FBLN1 SLC2A1 AHSG CYP26A1 TIMP1 WWTR1 CRYZ LAMC1 LDLR CRP HTATIP2 SLC46A3
Column: mmc2.xlsx-Table_S7-Unnamed_9

Paper: PMC12328698 (part 2 of 4)
